Source: Rummagene, which extracts columns of genes from supplementary tables. Genes are given as human symbols even where the study used another organism, and not in the table's order.

Genes (7): CD36, EIF2AK4, GCK, HMGCR, SCAP, SLC2A2, TAS1R3
Column: 11914_2026_Article_955.nxml-Table_1-Sensors

Paper: PMC12886248
